Gene lists read by software from the paper's tables and supplementary files (Rummagene). Names were converted to human gene symbols, whatever the organism studied; row order is not kept.

Genes (85): ZNF710, TLE1, CLDN5, CSAD, ECEL1, GIT1, PELO, ITLN1, NAP1L5, LAG3, CRIPTO, HTR5A, KLHDC7B, C20orf141, GNAS, AKR1C3, PEG10, EEF1A2, INCA1, GRB10, SPTA1, SCO1, OXT, GBP1, MTHFR, NNAT, ANGPTL2, ZNF875, APCDD1, MAMDC2, CFAP45, KHNYN, ASCL2, EDARADD, KIF12, KCNAB3, PSD4, RB1, CST7, PLAGL1, IFI35, ACTN3, KRT27, UCN, FAM50B, TM4SF1, GAL3ST1, MGP, H3C6, POU3F1, CASP8, TRPC3, IGDCC3, AKT3, SLC67A1, ANXA8, STC2, SNTB1, MEOX1, DIRAS3, SOCS1, HOXB6, PRKG2, ACOT11, GCSAML, SNURF, CHST13, GSTP1, PDXK, FBXO2, KANSL1, CDH4, LYST, B3GNT3, CHRNE, TFAP2E, SDS, IFI44L, PLAT, NDN, NAV1, MYL4, PGLYRP2, CDH5, KLHL28
Column: pone.0076953.s004.xls-Table_S1-Unnamed_1
Caption: known to be imprinted, 44 CpGs associated with known imprinted genes are listed in **Table S1**  CpGs displaying aberrant methylation in the patient. (XLS)  Click here for additional data file

Genes (16): ECEL1, ZNF875, KIF12, POU3F1, EDARADD, ZNF710, HOXB6, CFAP45, FAM50B, AKR1C3, MAMDC2, TRPC3, KCNAB3, ACTN3, GAL3ST1, NAV1
Column: pone.0076953.s005.xls-Table_S2-Table_S2_Identifiers_for_SNPs_used_for_allele-separation
Caption: normal controls not investigated on the array had to be informative for these variants (**Table S2**)  Identifiers for SNPs used for allele-separation. (XLS)  Click here for additional data file

Genes (19): KCNAB3, GAL3ST1, TRPC3, POU3F1, HOXB6, EDARADD, ZNF710, SEC31B, MAMDC2, CFAP45, AKR1C3, ACTN3, FAM50B, KIF12, ECEL1, TSPO, CHP2, ZNF875, NAV1
Column: pone.0076953.s006.xls-Genotyping-Table_S3_Primer_sequences
Caption: on an ABI-3100 automatic capillary genetic analyser (Applied Biosystems, Fostercity, CA, USA; primer sequences **Table S3**)  Primer sequences. (XLS)  Click here for additional data file

Genes (18): GAL3ST1, CHP2, ECEL1, TSPO, ZNF875, POU3F1, CFAP45, TRPC3, KIF12, KCNAB3, EDARADD, MAMDC2, ZNF710, HOXB6, ACTN3, SEC31B, AKR1C3, NAV1
Column: pone.0076953.s006.xls-Methylation_analyses-Table_S3_Primer_sequences
Caption: on an ABI-3100 automatic capillary genetic analyser (Applied Biosystems, Fostercity, CA, USA; primer sequences **Table S3**)  Primer sequences. (XLS)  Click here for additional data file

Paper: PMC3793946
